Gene lists read by software from the paper's tables and supplementary files (Rummagene). Names were converted to human gene symbols, whatever the organism studied; row order is not kept.

Genes (7): C3, C7, C5, C4A, C6, C9, C2
Column: mmc3.xlsx-SRIQ_Run_Figure2A-dist_0_7__K9; mmc3.xlsx-SRIQ_Run_Figure2A-dist_0_72__K9
Caption: Supplementary data 3

Genes (6): C6, C3, C5, C2, C4A, C7
Column: mmc3.xlsx-SRIQ_Run_Figure2A-dist_0_72__K8
Caption: Supplementary data 3

Paper: PMC9010551
